Gene lists read by software from the paper's tables and supplementary files (Rummagene). Names were converted to human gene symbols, whatever the organism studied; row order is not kept.

Genes (7): SUPT20H, C4A, C2, C9, BBS9, C12orf57, POLR3H
Column: ANIE-65-e19525-s001.pdf-35-Unnamed_0

Genes (9): C5, C12orf57, C3, C6, C9, POLR3H, C7, C2, BBS9
Column: ANIE-65-e19525-s001.pdf-37-Unnamed_0

Genes (7): C6, C5, POLR3H, SUPT20H, C7, PLAC8, NUCLEOLIN
Column: ANIE-65-e19525-s001.pdf-39-Unnamed_2

Genes (9): C12orf57, C9, C2, C6, NUCLEOLIN, C5, C4A, TBL1XR1, POLR3H
Column: ANIE-65-e19525-s001.pdf-40-Unnamed_0

Genes (6): C2, C6, C5, C12orf57, BBS9, PLAC8
Column: ANIE-65-e19525-s001.pdf-40-Unnamed_3; ANIE-65-e19525-s001.pdf-41-Unnamed_5

Genes (8): NUCLEOLIN, C2, C3, C4A, C12orf57, TBL1XR1, C6, POLR3H
Column: ANIE-65-e19525-s001.pdf-41-Table_S17_Bond_angles_for_27

Genes (8): POLR3H, C3, TBL1XR1, C2, C9, C4A, C5, C6
Column: ANIE-65-e19525-s001.pdf-41-Unnamed_1

Genes (6): C4A, C9, C5, C12orf57, PLAC8, C6
Column: ANIE-65-e19525-s001.pdf-45-Unnamed_0

Genes (5): C7, PLAC8, SUPT20H, C2, C3
Column: ANIE-65-e19525-s001.pdf-45-Unnamed_4

Genes (6): C2, C12orf57, SUPT20H, C4A, C6, C3
Column: ANIE-65-e19525-s001.pdf-46-Table_S21_Bond_angles_for_36

Genes (6): C4A, C9, C2, PLAC8, C3, C5
Column: ANIE-65-e19525-s001.pdf-46-Unnamed_0

Genes (6): C5, C3, PLAC8, C9, C6, C12orf57
Column: ANIE-65-e19525-s001.pdf-46-Unnamed_1

Genes (5): C2, C7, C5, PLAC8, C12orf57
Column: ANIE-65-e19525-s001.pdf-46-Unnamed_4

Genes (5): C9, F3, F2, C3, C2
Column: ANIE-65-e19525-s001.pdf-47-Table_S22_Bond_Lengths_for_37

Genes (5): C2, C4A, C9, C3, C12orf57
Column: ANIE-65-e19525-s001.pdf-47-Unnamed_0; ANIE-65-e19525-s001.pdf-48-Table_S23_Bond_angles_for_37

Genes (7): C7, C4A, SUPT20H, C12orf57, C6, C3, C5
Column: ANIE-65-e19525-s001.pdf-47-Unnamed_3

Genes (6): C2, C4A, C12orf57, C3, C9, C5
Column: ANIE-65-e19525-s001.pdf-48-Unnamed_0

Genes (6): C4A, C6, C9, C3, C5, SUPT20H
Column: ANIE-65-e19525-s001.pdf-48-Unnamed_1

Genes (7): C5, C3, F2, C12orf57, F3, C6, C7
Column: ANIE-65-e19525-s001.pdf-48-Unnamed_4

Genes (6): C2, C3, F2, C5, C6, F3
Column: ANIE-65-e19525-s001.pdf-49-Table_S24_Bond_lengths_for_56

Genes (7): SUPT20H, C3, C9, C6, C7, C4A, C12orf57
Column: ANIE-65-e19525-s001.pdf-49-Unnamed_0

Genes (7): C2, SUPT20H, C9, PLAC8, ATP5PF, C5, F5
Column: ANIE-65-e19525-s001.pdf-49-Unnamed_4

Genes (5): C12orf57, C6, C3, C9, SUPT20H
Column: ANIE-65-e19525-s001.pdf-50-Unnamed_0

Genes (7): C7, C12orf57, C9, SUPT20H, PLAC8, C2, C4A
Column: ANIE-65-e19525-s001.pdf-50-Unnamed_1

Genes (8): F3, F5, F2, C2, ATP5PF, C3, C6, C4A
Column: ANIE-65-e19525-s001.pdf-50-Unnamed_4

Genes (7): F5, F3, C3, ATP5PF, C5, C9, C6
Column: ANIE-65-e19525-s001.pdf-50-Unnamed_6

Paper: PMC12828473
